Paper: PMC7309246 (part 2 of 2)
Source: Rummagene, which extracts columns of genes from supplementary tables. Genes are given as human symbols even where the study used another organism, and not in the table's order.

Column: vdaa061_suppl_supplementary_tables.xlsx-Table_S3-Unnamed_48
Caption: and real-time PCR were performed as previously described.18 Antibodies and primers are provided in **Supplementary Table S1**  Click here for additional data file
Genes (198): A2M, ACVR1, ADAMTS1, ADD2, ADM, AFF2, AHCYL2, AIF1L, ALDH1L2, ALDH8A1, AMPD1, ANKRD45, ARFGAP3, ARHGAP24, ARHGEF40, ARX, ASPH, ATP1B2, BBS9, BMPR1B, BNIP3L, BPNT2, C11orf24, C12orf75, C1orf226, CA12, CALU, CAPS, CASQ1, CBLB, CCDC160, CLYBL, CNR1, COL1A1, COL6A1, COL6A2, CP, CRB2, CREB3L2, CRYAB, CSGALNACT1, CSPG4, CTNNA2, CTNND2, CYP2C8, CYP46A1, DAAM2, DACH1, DAPK2, DCN, DPYSL5, EBF1, ECM1, EFHD1, EHD3, ENPP5, EPAS1, EPB41L4A, EPCIP, ETV1, F2R, FABP7, FAM149A, FAM161B, FAM184A, FAP, FBN1, FILIP1, FKBP14, FKBP7, FMNL3, FN1, FNDC3B, FNDC4, FOXA1, FRMD6, FZD3, FZD5, GAB1, GALNT17, GFAP, GLIS1, GPM6A, GPM6B, HAS3, HIF1A, HMCN1, HOATZ, HOOK3, HRCT1, HTRA1, ID4, IER3IP1, IGFBP3, IL18, INPP4A, ITGA5, ITGB4, KCNMB4, KDELR3, KIAA0319, KLHDC1, LEFTY2, LMO3, LOXL3, LPAR1, LRP1, LRP1B, LRRC7, MAP4K5, MCEE, MEF2A, MFAP2, MLC1, MMP16, MMUT, MTTP, NEBL, NFIL3, NID2, NKAIN3, NR2E1, NRCAM, NRN1, NSMAF, P4HA1, P4HA2, PCDH20, PI15, PIPOX, PLCH1, PLEKHB1, PLEKHG1, POLI, POSTN, POU3F2, PPP1CB, PTPRM, PTPRZ1, RAPGEF4, RFX3, RFX4, RGMA, RGS3, RIPOR2, RND2, RNF38, ROBO1, RTL6, SELL, SERAC1, SERPINE2, SH2B3, SH3BGRL3, SHISAL1, SHROOM2, SLAIN1, SLC27A6, SLC44A5, SNAI2, SNX16, SOX2, SPARCL1, SPDYA, SPOCD1, SPOCK1, SPOCK2, SRGAP3, SRPX, SRPX2, ST8SIA1, STAM2, STC2, SYNE3, TAB2, TBC1D8B, TENT5A, TGFB1I1, TIMP1, TMEM184B, TNFAIP6, TPRG1, TRIM45, TTC3, UBE2H, VGLL3, VLDLR, WDR49, XPA, XPR1, XYLT1, ZC2HC1A, ZCCHC24, ZFP3, ZHX3, ZNF407, ZNF521, ZNF575

Column: vdaa061_suppl_supplementary_tables.xlsx-Table_S7-Unnamed_2
Caption: and real-time PCR were performed as previously described.18 Antibodies and primers are provided in **Supplementary Table S1**  Click here for additional data file
Genes (2199): A2M, AAGAB, AAK1, AAMP, AAR2, AARS1, ABCE1, ABCF1, ABCF2, ABHD10, ABHD12, ABHD14B, ABI2, ABLIM1, ABRACL, ABRAXAS2, ACADVL, ACAP2, ACAT1, ACAT2, ACBD3, ACLY, ACOT7, ACP1, ACP5, ACTB, ACTL6A, ACTN1, ACTN4, ACTR2, ACTR3, ADAM10, ADAM17, ADAM9, ADAMTS1, ADAMTS15, ADAMTS4, ADAMTSL1, ADAR, ADD1, ADD2, ADGRG1, ADGRL2, ADH5, ADISSP, ADNP, ADO, ADPGK, ADRM1, ADSS2, AFDN, AFF4, AFP, AGFG1, AGO2, AGRN, AGT, AHCY, AHCYL1, AHNAK, AHNAK2, AHSA1, AIFM1, AIMP1, AIMP2, AIP, AK2, AKAP12, AKAP8L, AKAP9, AKR1A1, AKR1B1, AKR1C1, AKR1C3, AKR7A2, ALB, ALCAM, ALDH18A1, ALDH7A1, ALDH9A1, ALDOA, ALYREF, AMBP, AMIGO2, AMY2B, ANGPT1, ANK3, ANKFY1, ANKHD1, ANKMY2, ANKRD10, ANKRD17, ANLN, ANP32A, ANP32B, ANP32E, ANXA1, ANXA11, ANXA2, ANXA4, ANXA5, AP1B1, AP1S1, AP2A1, AP2B1, AP2M1, AP3B1, AP3S1, APEH, APEX1, API5, APLP1, APLP2, APMAP, APOA1, APOA4, APOB, APOE, APOOL, APP, ARCN1, ARF3, ARF4, ARF5, ARFGAP1, ARG1, ARGLU1, ARHGAP1, ARHGAP17, ARHGAP20, ARHGAP31, ARHGDIA, ARHGEF1, ARID1A, ARID1B, ARIH1, ARL1, ARL3, ARMC10, ARMC5, ARMCX3, ARPC1A, ARPC1B, ARPC2, ARPC3, ARPC4, ARPC5, ARSA, ASF1A, ASNS, ASPH, ATF6, ATG3, ATG9A, ATIC, ATN1, ATOX1, ATP1A1, ATP1B1, ATP2B4, ATP4A, ATP5MK, ATP5PD, ATP5PO, ATP6AP1, ATP6AP2, ATP6V1A, ATP6V1B2, ATP6V1C1, ATP6V1E1, ATP6V1F, ATP6V1H, ATRN, ATXN10, ATXN2, ATXN2L, ATXN7L3B, AXL, B2M, B3GAT3, B3GLCT, B4GALT1, B4GALT4, B4GAT1, BABAM1, BAG2, BAG3, BAG5, BAG6, BAIAP2, BAMBI, BANF1, BAZ1B, BCAM, BCAP31, BCAR1, BCAS2, BCKDK, BCL10, BCLAF1, BDNF, BGN, BHMT, BICD2, BIN1, BIRC6, BLMH, BLOC1S4, BLVRB, BLZF1, BMI1, BMP1, BMP2, BMP4, BMP7, BOLA2, BOP1, BPGM, BPNT1, BPNT2, BRD4, BRINP3, BRIX1, BRK1, BROX, BSG, BTD, BTF3, BTF3L4, BUB3, BUD31, BZW1, BZW2, C11orf58, C11orf68, C12orf57, C1QBP, C1QL1, C1R, C1S, C1orf50, C5orf22, C6orf15, C7, C8orf33, C9, C9orf78, CA12, CAB39, CACHD1, CACYBP, CADM1, CALD1, CALM1, CALR, CALU, CAMK2D, CAMKK2, CAMSAP2, CAND1, CAND2, CANX, CAP1, CAP2, CAPG, CAPN2, CAPNS1, CAPRIN1, CAPZA1, CAPZB, CARM1, CARS1, CASK, CAT, CAVIN1, CBFB, CBL, CBLL1, CBR1, CBX1, CBX3, CBX5, CCAR2, CCDC124, CCDC6, CCDC80, CCDC97, CCN1, CCN2, CCNB1, CCNH, CCNK, CCT2, CCT3, CCT4, CCT5, CCT6A, CCT8, CCZ1B, CD109, CD2AP, CD2BP2, CD44, CD81, CDC37, CDC37L1, CDC40, CDC42, CDC5L, CDH11, CDH13, CDH2, CDH20, CDH4, CDH5, CDH6, CDK2, CDK5RAP3, CDKN1B, CDV3, CELF1, CELSR2, CEMIP, CENPF, CFAP119, CFAP298, CFB, CFH, CFI, CFL1, CHCHD3, CHD4, CHERP, CHGB, CHI3L1, CHID1, CHKA, CHMP2A, CHMP4B, CHMP6, CHMP7, CHORDC1, CHRDL1, CHST11, CHST14, CHSY1, CIAO1, CIAO2B, CILP, CKAP4, CKAP5, CKB, CKS1B, CLASP1, CLEC11A, CLIC1, CLIC2, CLIC4, CLIC5, CLINT1, CLIP1, CLIP2, CLNS1A, CLSTN1, CLSTN2, CLTA, CLTB, CLTC, CLU, CLUH, CMPK1, CNBP, CNDP2, CNN2, CNN3, CNOT1, CNOT12, CNOT4, CNP, CNPY3, CNRIP1, COA6, COL10A1, COL11A1, COL12A1, COL14A1, COL16A1, COL18A1, COL1A1, COL1A2, COL2A1, COL3A1, COL4A2, COL5A1, COL5A2, COL6A1, COL6A2, COL6A3, COL8A1, COLGALT1, COMMD4, COMMD6, COMMD8, COMP, COPA, COPB1, COPB2, COPE, COPG1, COPS3, COPS4, COPS5, COPS6, COPS8, CORO1B, CORO1C, COX6B1, CP, CPA4, CPD, CPE, CPN1, CPNE3, CPOX, CPSF2, CPSF3, CPSF6, CR1L, CREBBP, CREG1, CRIM1, CRIP2, CRIPT, CRKL, CRTAP, CRYAB, CRYGS, CRYZ, CRYZL1, CS, CSDE1, CSE1L, CSF1, CSNK2A1, CSNK2B, CSRP1, CSRP2, CST3, CSTA, CSTB, CSTF1, CSTF2, CSTF3, CTBP1, CTBP2, CTBS, CTCF, CTH, CTNNA1, CTNNB1, CTPS1, CTR9, CTSA, CTSB, CTSC, CTSD, CTSL, CTSS, CTSV, CTTN, CUL1, CUL3, CUL4A, CUL4B, CUTA, CWC27, CXADR, CXCL1, CYB5R3, CYCS, CYTH1, CZIB, DAG1, DARS1, DAZAP1, DBI, DBN1, DBNL, DBR1, DCAF7, DCBLD2, DCPH1, DCTD, DCTN2, DCTN4, DCUN1D1, DDAH1, DDAH2, DDB1, DDI2, DDR2, DDT, DDX1, DDX17, DDX18, DDX19A, DDX21, DDX23, DDX24, DDX27, DDX39B, DDX3X, DDX42, DDX46, DDX5, DDX6, DEK, DENR, DHPS, DHX15, DHX16, DHX36, DHX38, DHX8, DHX9, DKK1, DKK3, DLD, DLG1, DLG4, DNAJA1, DNAJA2, DNAJA3, DNAJB1, DNAJB11, DNAJB4, DNAJB9, DNAJC2, DNAJC21, DNAJC7, DNAJC8, DNAJC9, DNASE2, DNM1L, DNM2, DNPEP, DNTTIP2, DOCK5, DOHH, DPF2, DPP3, DPYSL2, DPYSL3, DR1, DRAP1, DRC2, DSC1, DSG1, DSP, DST, DSTN, DTD1, DUSP3, DUT, DYNC1I2, DYNLRB1, DYNLT1, DYRK1A, EBNA1BP2, ECH1, ECI1, ECI2, ECM1, ECM2, ECPAS, EDA2R, EDC3, EDC4, EDIL3, EEF1A1, EEF1B2, EEF1D, EEF1G, EEF2, EFEMP1, EFEMP2, EFHD2, EFNB1, EFTUD2, EGFR, EGLN1, EHD1, EHD2, EHD4, EIF1AX, EIF1AY, EIF2A, EIF2AK2, EIF2B1, EIF2B4, EIF2S1, EIF2S2, EIF2S3, EIF3A, EIF3B, EIF3C, EIF3D, EIF3E, EIF3F, EIF3G, EIF3H, EIF3I, EIF3K, EIF3L, EIF3M, EIF4A1, EIF4A2, EIF4A3, EIF4B, EIF4E, EIF4EBP1, EIF4G1, EIF4G2, EIF5, EIF5A, EIF5B, EIF6, ELAC2, ELAVL1, ELOB, ELOC, ELP1, EMC2, EML2, ENAH, ENO1, ENO2, ENOPH1, ENPP2, ENY2, EP300, EPB41L2, EPDR1, EPHA2, EPHA5, EPHB2, EPHX1, EPN1, EPN3, EPRS1, EPS15L1, EPS8, ERAP1, ERC1, ERH, ERI3, ERLIN1, ERP29, ERP44, ESD, ESF1, ESYT1, ETF1, ETFA, ETFB, EWSR1, EXOSC9, EXT1, EXTL2, EZR, F10, F13B, F2, F5, FAF1, FAH, FAHD1, FAHD2B, FAM114A1, FAM120A, FAM194C, FAM20B, FAM3C, FAM3D, FAM50A, FARSA, FARSB, FASN, FAT1, FAT2, FBL, FBLN1, FBLN5, FBN1, FBXL18, FBXO22, FCHO2, FEN1, FERMT2, FERMT3, FGFR1, FGFRL1, FHL1, FHL3, FIS1, FKBP10, FKBP1A, FKBP3, FKBP4, FLII, FLNA, FLNB, FLNC, FLRT2, FMOD, FMR1, FN1, FOSL2, FOXJ3, FREM2, FSCN1, FSIP2, FST, FSTL1, FSTL3, FTH1, FTO, FUBP1, FUBP3, FUCA2, FURIN, FUS, FXR1, FXR2, G3BP1, G3BP2, G6PD, GAA, GABARAPL2, GALK1, GALNT1, GALNT2, GALNT7, GANAB, GAPDH, GAPVD1, GART, GAS6, GATAD2A, GATAD2B, GBA1, GBP1, GCLC, GCLM, GCNT2, GDF15, GDI1, GDI2, GEMIN5, GET3, GFAP, GFPT1, GFRA1, GGCT, GGH, GIGYF2, GINS3, GLA, GLB1, GLG1, GLIPR2, GLO1, GLOD4, GLRX3, GLRX5, GLS, GM2A, GMFB, GMPPB, GMPS, GNA13, GNAI1, GNAI2, GNAI3, GNAS, GNB1, GNB2, GNB4, GNG12, GNPDA2, GNPNAT1, GNS, GOLGA3, GOLGA7, GOLGB1, GOLIM4, GOLM1, GORASP2, GOSR2, GOT1, GOT2, GPC1, GPC4, GPC6, GPHN, GPI, GPKOW, GPS1, GPX4, GRB2, GRHPR, GRN, GRPEL1, GRWD1, GSK3B, GSKIP, GSPT1, GSPT2, GSR, GSTK1, GSTM3, GSTO1, GSTP1, GTF2B, GTF2E1, GTF2F1, GUSB, GYG1, H2AJ, H3-3B, HAGH, HARS1, HARS2, HAT1, HBA1, HCFC1, HDAC2, HDGF, HDLBP, HEBP2, HECTD1, HEXA, HEXB, HEXIM1, HGS, HIBADH, HINT1, HIP1, HJURP, HK1, HLA-A, HLA-B, HLA-C, HMGB1, HMGB3, HMOX1, HMOX2, HNRNPA1, HNRNPA2B1, HNRNPA3, HNRNPAB, HNRNPC, HNRNPD, HNRNPDL, HNRNPF, HNRNPH1, HNRNPH2, HNRNPH3, HNRNPK, HNRNPL, HNRNPM, HNRNPR, HNRNPU, HNRNPUL1, HOOK3, HP1BP3, HPRT1, HRAS, HRNR, HS2ST1, HS3ST1, HS6ST1, HSD17B10, HSD17B4, HSP90AA1, HSP90AB1, HSP90B1, HSPA13, HSPA1A, HSPA4, HSPA4L, HSPA5, HSPA9, HSPB1, HSPB8, HSPBP1, HSPD1, HSPE1, HSPE1-MOB4, HSPG2, HSPH1, HTATSF1, HTRA1, HTRA2, HUWE1, HYOU1, HYPK, IARS1, IARS2, ICOSLG, IDE, IDH1, IDH3A, IDI1, IDS, IFI16, IFRD1, IGBP1, IGF1, IGF2, IGF2R, IGFBP4, IGFBP5, IGFBP6, IGFBP7, IGFL1, IGSF3, IK, IKBKG, IL11, IL1RAP, ILDR2, ILF2, ILF3, IMMT, IMPA1, IMPDH1, IMPDH2, INHBA, IPO5, IPO7, IPO9, IQGAP1, IRF2BP1, IRF2BP2, IRGQ, IRS2, ISOC2, IST1, ISY1, ITFG1, ITGB1, ITGB3, ITIH2, ITIH4, ITIH5, ITM2B, ITSN2, JAG1, JMJD7, JUN, JUNB, JUP, KANK2, KARS1, KCTD15, KCTD5, KCTD9, KHDC4, KHDRBS1, KHSRP, KIF2A, KIF2C, KIF5B, KIRREL1, KIRREL3, KLC1, KLC2, KLC4, KLK5, KNOP1, KPNA1, KPNA2, KPNA3, KPNA4, KPNA6, KPNB1, KRT1, KRT10, KRT14, KRT2, KRT4, KRT6A, KRT78, KRT9, KTI12, KTN1, KYNU, L3HYPDH, LACTB2, LAMA1, LAMA5, LAMB1, LAMB2, LAMB3, LAMC1, LAMTOR2, LAMTOR5, LANCL1, LARP1, LARP4, LARS1, LASP1, LAYN, LCP1, LDB1, LDHB, LDLR, LFNG, LGALS1, LGALS3, LGMN, LIMA1, LIMS1, LIN7C, LIPA, LMAN1, LMAN2, LMCD1, LMNA, LMNB1, LMNB2, LONP1, LOX, LOXL1, LOXL2, LOXL3, LOXL4, LPL, LPP, LPXN, LRP1, LRRC57, LRRC59, LRRFIP1, LRRTM3, LSG1, LSM1, LSM2, LSM3, LSM4, LSM7, LSM8, LTA4H, LTBP1, LTBP3, LUC7L, LUC7L2, LUC7L3, LUM, LUZP1, LYAR, LYPLA1, LYPLA2, M6PR, MACF1, MACROH2A1, MAGEA9, MAGEB2, MAGEC2, MAGOHB, MAMDC2, MAN2B1, MANBA, MANEAL, MAP1A, MAP1B, MAP1LC3A, MAP1LC3B, MAP1S, MAP2K1, MAP2K4, MAP3K20, MAP4, MAPK1, MAPK9, MAPRE1, MAPRE3, MAT2A, MAT2B, MATN2, MATR3, MAX, MB21D2, MBD3, MBNL2, MCAM, MCFD2, MCM2, MCM3, MCM4, MCM5, MCMBP, MCTS1, MDH1, MDH2, MEA1, MED15, MEMO1, MESD, MET, METAP1, METAP2, METRNL, MFAP1, MFAP4, MFAP5, MFGE8, MIA3, MICA, MID1, MIF, MINPP1, MKI67, MMP1, MMP14, MMP15, MMP2, MMP3, MNAT1, MOB1B, MOCS2, MOGS, MPDZ, MPHOSPH10, MPI, MPRIP, MRFAP1, MRPL12, MRPL49, MRTO4, MSLN, MSN, MST1, MT2A, MTA2, MTAP, MTHFD1, MTPN, MTREX, MYCBP, MYD88, MYDGF, MYG1, MYH9, MYL12A, MYL2, MYL3, MYL6, MYLK2, NAA10, NAA25, NAA50, NACA, NAGK, NAMPT, NANS, NAP1L1, NAP1L4, NAPA, NAPG, NARS1, NASP, NAV1, NAXE, NBL1, NCAM1, NCBP1, NCBP2, NCEH1, NCF2, NCKAP1, NCR3LG1, NDRG1, NDRG3, NDUFAF2, NEBL, NECTIN1, NECTIN2, NEDD8, NEGR1, NELFB, NELL2, NEO1, NEU1, NEXN, NFASC, NFIB, NHERF1, NHLRC2, NHP2, NIBAN2, NIF3L1, NIP7, NIT1, NLN, NMD3, NNMT, NOMO3, NONO, NOP14, NOP16, NOP2, NOTCH2, NOTUM, NPC2, NPLOC4, NPM1, NPM3, NQO1, NQO2, NRAS, NRBF2, NRBP1, NRCAM, NRDC, NRG1, NRP1, NRP2, NSF, NSFL1C, NT5DC1, NTF3, NTN4, NTNG1, NTS, NUCB1, NUCB2, NUCLEOLIN, NUDC, NUDCD1, NUDCD3, NUDT10, NUDT21, NUDT3, NUDT4, NUDT5, NUDT9, NUFIP2, NUMA1, NUMB, NUP153, NUP155, NUP214, NUP35, NUP37, NUP98, NUSAP1, NUTF2, NXN, OAF, OCIAD1, OGA, OGFOD1, OGT, OIT3, OLA1, OLFML1, OLFML3, OMD, OPA1, OPTN, OS9, OSBP, OSBPL11, OSBPL8, OSTF1, OTUB1, OTUD5, OTUD6B, P3H1, P4HA1, P4HB, PA2G4, PABPC1, PABPC4, PABPN1, PACSIN2, PAFAH1B1, PAFAH1B2, PAFAH1B3, PAICS, PAIP1, PAIP2, PAK2, PALLD, PALMD, PAM, PAM16, PANK2, PAPOLA, PAPSS1, PARK7, PARP1, PAWR, PBDC1, PCBP1, PCBP2, PCDHB5, PCDHGA1, PCDHGA10, PCID2, PCLO, PCMT1, PCNA, PCSK5, PCYT1A, PCYT2, PDAP1, PDCD5, PDCD6, PDCD6IP, PDE12, PDE1C, PDIA3, PDIA4, PDIA5, PDIA6, PDLIM1, PDLIM3, PDLIM5, PDLIM7, PDP1, PDRG1, PDXK, PEBP1, PEF1, PEG10, PEPD, PES1, PEX19, PFAS, PFDN1, PFDN2, PFDN4, PFDN5, PFDN6, PFKP, PFN1, PFN2, PGAM1, PGD, PGK1, PGP, PHAX, PHC2, PHF6, PHGDH, PHPT1, PHRF1, PI3, PIH1D1, PIN1, PIN4, PINX1, PITHD1, PITPNB, PITRM1, PKM, PLA2G15, PLAA, PLAT, PLAUR, PLBD2, PLG, PLIN3, PLOD1, PLOD2, PLOD3, PLPBP, PLRG1, PLS1, PLS3, PLTP, PLXNB2, PML, PMPCB, PNMA5, PNP, PNPO, PNPT1, PODXL2, POFUT1, POFUT4, POLR1H, POLR2D, POLR2E, POLR2G, POMP, POR, POSTN, PPA1, PPA2, PPAT, PPFIA1, PPIA, PPIB, PPIC, PPID, PPIE, PPIF, PPIH, PPIL1, PPIL3, PPM1A, PPM1B, PPM1G, PPME1, PPP1CA, PPP1CB, PPP1R10, PPP1R12A, PPP1R2, PPP1R9B, PPP2CA, PPP2R1A, PPP2R5C, PPP3CA, PPP4R2, PPP5C, PPT1, PRADC1, PRCP, PRDX1, PRDX3, PRDX5, PRDX6, PREP, PRIM2, PRKAA1, PRKACA, PRKAR1A, PRKAR2A, PRKCI, PRKCSH, PRMT1, PRMT5, PRNP, PROCR, PROS1, PRPF19, PRPF3, PRPF38A, PRPF4, PRPF40A, PRPF6, PRPF8, PRPS1, PRPS2, PRPSAP1, PRPSAP2, PRRC1, PRRC2A, PRRC2B, PRRC2C, PRSS23, PRSS35, PSAP, PSAT1, PSG1, PSG4, PSG9, PSIP1, PSMA1, PSMA2, PSMA3, PSMA4, PSMA5, PSMA6, PSMA7, PSMB1, PSMB2, PSMB3, PSMB4, PSMB5, PSMB6, PSMB8, PSMC1, PSMC2, PSMC3, PSMC4, PSMC5, PSMC6, PSMD1, PSMD10, PSMD11, PSMD12, PSMD13, PSMD14, PSMD2, PSMD3, PSMD4, PSMD6, PSMD7, PSMD9, PSME1, PSME2, PSME3, PSMG3, PSPC1, PSPH, PTBP1, PTGDR2, PTGES3, PTGFRN, PTK7, PTN, PTP4A2, PTPA, PTPN11, PTPN23, PTPRF, PTPRG, PTPRK, PTRH2, PTX3, PUF60, PURA, PVR, PXDN, PXN, PYCR2, PYGO2, QKI, QSOX1, QSOX2, QTRT2, RAB11A, RAB11FIP5, RAB14, RAB18, RAB1A, RAB1B, RAB21, RAB2A, RAB31, RAB5A, RAB7A, RAB9A, RABEPK, RABGGTB, RAC1, RACK1, RAD21, RAD23A, RAD23B, RAE1, RALA, RALGPS1, RAN, RANBP1, RANBP2, RANBP3, RANBP9, RANGAP1, RANGRF, RAP1A, RAP1B, RAP1GDS1, RAP2B, RARS1, RBBP4, RBBP6, RBBP7, RBM10, RBM12, RBM14, RBM22, RBM25, RBM26, RBM27, RBM39, RBM4, RBM4B, RBM8A, RBMS1, RBMX, RBMY1E, RBP4, RCC1, RCC1L, RCC2, RCHY1, RCN1, RCN2, RCN3, RCOR1, RDX, RECK, RECQL, RELA, RELT, REPIN1, REXO2, RFK, RFXANK, RGN, RHEB, RHOA, RHOC, RHOG, RIC8A, RIC8B, RILPL1, RING1, RIOX2, RNASE4, RNASET2, RND3, RNF11, RNF114, RNF181, RNF2, RNF20, RNF25, RNF7, RNH1, RNPEP, RNPS1, RO60, ROCK2, ROR1, RPA1, RPA3, RPAP3, RPE, RPL10, RPL10A, RPL12, RPL13, RPL17, RPL18, RPL18A, RPL19, RPL22, RPL24, RPL27, RPL3, RPL36, RPL4, RPL5, RPL7, RPLP0, RPLP1, RPLP2, RPN1, RPRD1A, RPS10, RPS12, RPS13, RPS14, RPS15, RPS15A, RPS17, RPS19, RPS20, RPS21, RPS23, RPS24, RPS25, RPS28, RPS3, RPS3A, RPS4X, RPS5, RPS6, RPSA, RRAGA, RRAGD, RRBP1, RRM1, RRP1, RRP15, RRP1B, RRS1, RSL1D1, RSRC2, RTCB, RTL9, RTN1, RTRAF, RUFY1, RUVBL1, RUVBL2, S100A10, S100A11, S100A14, S100A16, S100A4, SAA2, SAE1, SAFB, SAFB2, SAMD4B, SAR1A, SARNP, SART3, SBDS, SBSN, SCARB2, SCG2, SCP2, SCYL2, SDCBP, SDF2, SDF2L1, SDF4, SDHA, SDHB, SEC13, SEC16A, SEC22B, SEC23A, SEC23B, SEC23IP, SEC24A, SEC24B, SEC24C, SEC24D, SEC31A, SEC61B, SEMA3A, SEMA3B, SEMA3C, SEMA3F, SEMA7A, SEPHS1, SERBP1, SERPINA1, SERPINB12, SERPINB6, SERPINC1, SERPINE1, SERPINE2, SERPINF2, SERPINH1, SERPINI1, SETD7, SF1, SF3A1, SF3A2, SF3A3, SF3B1, SF3B2, SF3B3, SF3B4, SF3B5, SF3B6, SFN, SFPQ, SFSWAP, SGCE, SGTA, SGTB, SH3BGRL, SH3BGRL3, SH3GL1, SH3GLB1, SH3GLB2, SHBG, SHC1, SHMT2, SIAE, SIL1, SIPA1L1, SIRT2, SKP1, SLAIN2, SLC1A5, SLC25A3, SLC25A5, SLC25A6, SLC2A1, SLC30A1, SLC38A10, SLC39A14, SLC3A2, SLC4A1AP, SLC4A2, SLC7A5, SLIT2, SLIT3, SLK, SLPI, SLU7, SMAD4, SMAP1, SMARCA2, SMARCA4, SMARCC1, SMARCC2, SMARCD2, SMARCE1, SMC1A, SMC3, SMN2, SMNDC1, SMPD1, SMS, SMU1, SND1, SNIP1, SNRNP200, SNRNP70, SNRPA, SNRPB2, SNRPC, SNRPD2, SNRPD3, SNRPG, SNRPN, SNU13, SNW1, SNX12, SNX3, SOD2, SON, SORBS2, SP100, SPAG9, SPARC, SPARCL1, SPECC1, SPG21, SPIN1, SPP1, SPTAN1, SPTBN1, SQSTM1, SRA1, SRGAP1, SRGAP2, SRI, SRP14, SRP54, SRP72, SRP9, SRPK2, SRPRA, SRPX, SRPX2, SRRM2, SRRT, SRSF1, SRSF11, SRSF2, SRSF3, SRSF6, SRSF7, SRSF9, SS18, SSB, SSBP1, SSBP2, SSC5D, SSR4, SSRP1, ST13, STAG2, STAM, STARD7, STAU1, STAU2, STC1, STC2, STEEP1, STIP1, STK10, STK3, STMN1, STOML2, STRAP, STRN, STUB1, STX12, STX3, STX4, STX7, STXBP1, STXBP3, SUB1, SUCLG1, SUGP1, SUGT1, SULT1E1, SUMF2, SUMO1, SUMO2, SUPT16H, SUPT5H, SUPT6H, SUPV3L1, SWAP70, SYAP1, SYNCRIP, TACC3, TACO1, TAF10, TAF15, TAF9, TAGLN2, TALDO1, TAOK1, TARDBP, TARS1, TATDN1, TBC1D13, TBCA, TBCB, TBCC, TBCE, TBL1XR1, TBL2, TBX1, TCEA1, TCEAL4, TCEAL6, TCERG1, TCN2, TCOF1, TCP1, TENM2, TERF2IP, TF, TFG, TFPI, TFRC, TGFB1, TGFB2, TGFBI, TGM3, THBS1, THBS3, THOC3, THOP1, THRAP3, TIA1, TIAL1, TIGAR, TIMM13, TIMM44, TIMM8A, TIMM9, TIMP1, TIMP2, TIMP3, TINAGL1, TIPRL, TJP1, TJP2, TK1, TKT, TLE4, TLN1, TMED10, TMED2, TMED4, TMED7, TMEM263, TMOD3, TMPO, TMSB4X, TMX3, TNC, TNFRSF10B, TNFRSF11B, TNPO1, TNPO3, TOE1, TOLLIP, TOMM34, TOMM70, TOP1, TOP2A, TOR1A, TOR1AIP2, TOR1B, TOX4, TP53I3, TPD52, TPD52L2, TPI1, TPM1, TPM3, TPM4, TPP1, TPR, TPST1, TPT1, TRA2A, TRA2B, TRAP1, TRIAP1, TRIM21, TRIM25, TRIM28, TRIP12, TRIP6, TRIR, TRMT112, TSC22D1, TSC22D2, TSC22D4, TSG101, TSKU, TSLIG3A, TSLIG3B, TSNAX, TSSC4, TTC1, TTC4, TTC9C, TTLL12, TTR, TUBA1B, TUBB, TUBB2A, TUBB3, TUBB4B, TUFM, TUSC2, TWF1, TWSG1, TXLNA, TXLNG, TXN, TXNDC12, TXNDC17, TXNDC5, TXNL1, TXNL4A, TXNRD1, U2AF2, U2SURP, UAP1, UBA1, UBA2, UBAP1, UBAP2, UBAP2L, UBB, UBC, UBE2A, UBE2D3, UBE2E1, UBE2H, UBE2J1, UBE2K, UBE2L3, UBE2M, UBE2N, UBE2O, UBE2S, UBE2V1, UBE2V2, UBE3A, UBFD1, UBL4A, UBQLN1, UBQLN2, UBQLN4, UBR4, UBTF, UBXN1, UCHL1, UCHL3, UCHL5, UFC1, UFD1, UFM1, UGDH, UGGT1, ULBP2, ULBP3, UMPS, UNC45A, UPF1, UQCC4, UQCRC1, UROD, USO1, USP14, USP15, USP19, USP5, USP7, USP9X, UTP14A, UTP4, UXS1, VAPA, VARS1, VASN, VASP, VAT1, VBP1, VCAM1, VCAN, VCL, VCPIP1, VDAC1, VEGFA, VEGFC, VGF, VGLL4, VIM, VIRMA, VKORC1, VLDLR, VPS26A, VPS28, VPS29, VPS35, VPS37A, VPS37B, VPS4B, VSTM2L, VTA1, VTN, WARS1, WASL, WBP11, WBP2, WDFY1, WDR1, WDR12, WDR26, WDR43, WDR45B, WDR47, WDR48, WDR77, WDR82, WFS1, WIPF2, WIZ, WNT5A, WTAP, XPNPEP1, XPNPEP3, XPO1, XPO7, XPOT, XRCC5, XRCC6, XRN2, XYLT2, YAP1, YARS1, YBX1, YBX3, YJU2, YKT6, YLPM1, YPEL5, YRDC, YTHDF3, YWHAB, YWHAE, YWHAG, YWHAH, YWHAQ, YWHAZ, YY1, ZBTB21, ZBTB7B, ZC3H4, ZDHHC5, ZFAND2A, ZFR, ZFYVE1, ZMAT2, ZMAT3, ZMIZ1, ZMYND11, ZNF207, ZNF280C, ZNF326, ZNF384, ZNF428, ZNF598, ZNF622, ZNF638, ZNF706, ZNRD2, ZNRF2, ZPR1, ZRANB2, ZYX

Column: vdaa061_suppl_supplementary_tables.xlsx-Table_S8-Unnamed_7
Caption: and real-time PCR were performed as previously described.18 Antibodies and primers are provided in **Supplementary Table S1**  Click here for additional data file
Genes (233): ACLY, ACTB, ACTN1, ACTN4, ADAM9, ADAMTS1, ADAMTSL1, AGRN, AHCY, AHNAK, AK2, AKR1C3, ALCAM, ALDOA, APLP2, APMAP, BAG3, BGN, BRK1, C1R, CALD1, CALR, CAND1, CAP1, CAPG, CAPZB, CCDC80, CCN1, CCT2, CCT4, CCT5, CD109, CD44, CDH13, CEMIP, CFL1, CHI3L1, CHST14, CKB, CLTC, CLU, CNN3, COL11A1, COL14A1, COL18A1, COL1A2, COL3A1, COL5A2, COL6A1, COL6A3, CORO1C, CPE, CRIM1, CST3, CTNNB1, CTSA, CTSD, CYB5R3, DKK3, DNAJB11, DNAJB9, DPYSL2, DPYSL3, DSC1, ECM1, EDIL3, EEF1A1, EFEMP2, EFTUD2, EIF4A1, ENO1, FAM3C, FLNB, FLNC, FN1, FSCN1, FST, FUBP1, FUS, G3BP1, G6PD, GALNT2, GDF15, GLG1, GNB2, GOT2, GRB2, GSTP1, HBA1, HEXB, HNRNPA2B1, HNRNPD, HNRNPH1, HNRNPK, HNRNPL, HSP90AA1, HSP90AB1, HSPA13, HSPA1A, HSPA4, HSPA5, HSPD1, HSPE1, HSPG2, HTRA2, HYOU1, IGFBP5, ILF2, ILF3, IPO5, IQGAP1, IST1, KIF5B, KPNB1, KRT6A, KRT9, LAMA1, LAMA5, LAMB2, LAMC1, LASP1, LGMN, LOXL2, LOXL3, LOXL4, LRRFIP1, LSG1, LTBP1, LTBP3, MACF1, MAMDC2, MAP1B, MAT2B, MATN2, MDH1, METRNL, MIF, MMP14, MMP2, MYL12A, NAPA, NARS1, NELL2, NEO1, NFASC, NHERF1, NRP2, NUCLEOLIN, NUTF2, P4HA1, P4HB, PABPC1, PAFAH1B1, PARP1, PCNA, PDIA3, PDIA4, PDLIM1, PDXK, PFDN2, PFN1, PGAM1, PGD, PGK1, PHGDH, PKM, PLAT, PLOD1, POSTN, PPIH, PSAP, PSMA1, PTX3, PUF60, PXDN, QSOX1, RACK1, RAP1B, RBMX, RCN3, RDX, RPE, RRBP1, RUVBL1, SDCBP, SEC22B, SEMA3A, SEMA3C, SEMA7A, SF3A1, SF3B1, SH3BGRL3, SH3GL1, SLC3A2, SLIT2, SLIT3, SOD2, SPTAN1, SPTBN1, SRPX, SRPX2, SRSF1, STAU1, STC1, STC2, STMN1, SYNCRIP, TALDO1, TBCA, TFPI, TGFBI, THBS1, TIMP2, TKT, TLN1, TNC, TNPO1, TPI1, TPM1, TPM3, TPM4, TPT1, TUBA1B, UBB, UCHL1, VASN, VCAM1, VCAN, VIM, YARS1, YWHAZ, ZNF706, ZYX
